Gene lists read by software from the paper's tables and supplementary files (Rummagene). Names were converted to human gene symbols, whatever the organism studied; row order is not kept.

Genes (2056): AAK1, ABAT, ABCA13, ABCA2, ABCB1, ABCB6, ABCG1, ABHD10, ABHD15, ABHD18, ABHD6, ABHD8, ABLIM1, ABLIM2, ABR, ABTB2, ABTB3, ACACA, ACADSB, ACAP1, ACKR3, ACOT7, ACOX3, ACSL1, ACSL5, ACTN4, ADA2, ADAM10, ADAMTS14, ADAMTS18, ADAMTS2, ADAMTS3, ADAMTS5, ADAMTSL3, ADAMTSL4, ADAR, ADCY5, ADCY7, ADCY9, ADCYAP1R1, ADD2, ADD3, ADGRD1, ADGRE1, ADGRE3, ADGRG5, ADGRG7, ADGRV1, ADORA2B, ADPRHL1, ADRM1, AFF1, AFF3, AGAP1, AGAP2, AGAP3, AGER, AGO2, AGO4, AGRN, AGTR1, AHCYL2, AHNAK, AHNAK2, AIF1, AIPL1, AIRE, AJAP1, AJUBA, AK5, AKAP13, AKR1B10, AKT2, ALB, ALDH1A3, ALDH3A1, ALDH3B1, ALDH3B2, ALDH7A1, ALK, ALOX12, ALOX5AP, ALPK1, ALPK2, ALPL, AMBP, AMOTL1, AMOTL2, AMPD3, ANAPC10, ANAPC7, ANGPT2, ANGPTL2, ANKMY1, ANKRD11, ANKRD33B, ANKRD50, ANKRD55, ANKRD6, ANKRD9, ANO10, ANO2, ANO6, ANO8, ANO9, ANTXRL, ANXA2, ANXA4, AOAH, AOPEP, AP1M2, APBB1IP, APBB2, APCDD1, APMAP, APOL1, APOL3, ARB2A, ARC, ARHGAP12, ARHGAP15, ARHGAP22, ARHGAP23, ARHGAP25, ARHGAP26, ARHGAP27, ARHGAP30, ARHGAP45, ARHGEF10, ARHGEF12, ARHGEF15, ARHGEF17, ARHGEF18, ARHGEF2, ARHGEF28, ARHGEF3, ARHGEF7, ARID1A, ARID1B, ARID3A, ARID5B, ARL10, ARMC2, ARMC8, ARMC9, ARMH1, ARNT, ARRB2, ARRDC1, ART3, ASAP2, ASIC3, ASPH, ASPNAT, ASPSCR1, ASXL2, ATF6B, ATF7IP, ATG16L2, ATP10A, ATP11A, ATP2A3, ATP2B4, ATP6V0A4, ATP8B4, ATP9A, ATXN1, ATXN7, ATXN7L1, AUH, AUTS2, AVEN, AXIN1, B2M, B3GAT1, B4GALT2, B4GALT4, B9D1, BABAM2, BACE1, BACH2, BAG3, BAHCC1, BAIAP2, BAIAP2L2, BANF2, BANK1, BANP, BCAR3, BCAS3, BCAS4, BCKDK, BCL2, BCL2L10, BCL2L14, BCL9L, BDKRB1, BFSP1, BID, BIN2, BLCAP, BLOC1S1, BLOC1S2, BMAL1, BMF, BMP6, BOC, BOK, BOP1, BORCS5, BPIFB4, BRD2, BRI3, BRINP2, BST2, BTBD10, BTBD6, BTLA, C10orf105, C10orf71, C11orf21, C11orf52, C16orf54, C16orf89, C17orf75, C1QTNF1, C1QTNF2, C1QTNF4, C1QTNF6, C1QTNF7, C1QTNF8, C1S, C1orf105, C1orf162, C1orf174, C1orf210, C2, C20orf202, C4BPA, C5AR1, C5AR2, CA5A, CABCOCO1, CABLES1, CACNA1B, CACNA1C, CACNA1H, CACNA2D1, CACNA2D3, CALCOCO2, CALD1, CALHM3, CALN1, CALR, CAMKK1, CAMKK2, CAMTA1, CAPN2, CAPN3, CAPS, CAPZB, CARD11, CARD14, CARMIL1, CARMIL2, CASP10, CASP8, CASQ1, CASS4, CASZ1, CATSPER4, CAV1, CAVIN1, CAVIN2, CBFA2T3, CBLC, CBX4, CCDC106, CCDC124, CCDC17, CCDC184, CCDC27, CCDC40, CCDC57, CCDC69, CCDC80, CCDC86, CCDC88B, CCDC88C, CCDC89, CCDC92, CCHCR1, CCL16, CCL2, CCL22, CCL24, CCL25, CCL3, CCL4L1, CCM2, CCN1, CCN2, CCN4, CCNG2, CCNJL, CCR6, CCR7, CCRL2, CCSER1, CD101, CD109, CD22, CD247, CD28, CD2BP2, CD300E, CD300LB, CD300LD, CD37, CD48, CD5, CD53, CD58, CD6, CD69, CD83, CD9, CDC42BPB, CDC42EP1, CDCP2, CDH1, CDH17, CDH3, CDK19, CDK5RAP3, CDK6, CDKL2, CDSN, CEACAM3, CEBPE, CELF2, CELSR1, CENPB, CEP104, CEP41, CEP68, CEP85, CERS6, CES1, CFAP410, CFAP45, CFAP46, CFAP92, CGN, CGNL1, CHADL, CHD3, CHD7, CHD9, CHMP7, CHRD, CHRM1, CHRNA4, CHRNA6, CHRNE, CHST1, CHST11, CHST3, CHSY1, CHTOP, CIAO2B, CIBAR2, CILK1, CIMIP4, CIPC, CIT, CITED4, CKB, CLCN7, CLDN14, CLDN15, CLDN20, CLDN9, CLEC16A, CLEC3B, CLEC5A, CLIC3, CLIC5, CLMN, CLNK, CLOCK, CLSTN2, CLTB, CMSS1, CMTM1, CMTM5, CMYA5, CNBD2, CNDP2, CNOT12, CNR2, CNTFR, CNTN1, CNTN4, COG7, COL12A1, COL15A1, COL16A1, COL18A1, COL23A1, COL24A1, COL26A1, COL27A1, COL3A1, COL4A1, COL4A3, COL5A1, COL7A1, COL9A2, COLQ, COMT, COX7A1, CPA1, CPA3, CPA5, CPB2, CPEB1, CPLX3, CPNE5, CPNE6, CPT1A, CRABP1, CRADD, CREB3L2, CREB5, CRELD2, CREM, CRIM1, CRIP2, CRK, CRY2, CRYL1, CSF1R, CSGALNACT1, CSGALNACT2, CSMD1, CSNK2A2, CSNK2B, CSPG4, CSRNP3, CSRP1, CSRP2, CST7, CSTPP1, CTBP1, CTDSP1, CTDSP2, CTNNBIP1, CTSA, CTSG, CTSZ, CTTN, CTXN3, CUX1, CUX2, CX3CL1, CXCL14, CXCR1, CXCR2, CYB561D1, CYB5R3, CYFIP2, CYP1B1, CYP27C1, CYP2F1, CYP2W1, CYRIA, CYS1, CYSTM1, CYTH1, CYTH4, CYTIP, D2HGDH, DAAM2, DAB2IP, DAGLA, DAP, DAPP1, DBNDD2, DCAF17, DCAF5, DCDC2, DCK, DCN, DCT, DCTN2, DDA1, DDAH1, DDAH2, DDR1, DDR2, DDX10, DECR2, DEDD2, DEF6, DENND1A, DENND1C, DENND2B, DENND2D, DENND3, DEPDC5, DGKA, DGKD, DGKI, DHRS9, DIP2C, DLC1, DLGAP2, DLGAP4, DLK2, DLL1, DLX5, DMBT1, DMPK, DNAAF1, DNAAF5, DNAH10, DNAH11, DNAH14, DNAH8, DNAJB2, DNAJB6, DNAJC17, DNASE1L3, DNASE2, DNHD1, DNM3, DNMBP, DNMT3A, DOCK1, DOCK2, DOCK4, DOCK9, DOK2, DPM2, DPP4, DRAXIN, DRC10, DRC8, DUSP29, DUSP3, DUSP4, DYNC2I2, DZIP3, E2F6, EBF1, ECE1, ECHDC1, ECHDC2, EEF2K, EFHD2, EFNA3, EFNB2, EFS, EGLN1, EGLN3, EHBP1L1, EHD1, EIF2AK4, EIF3G, EIF4G1, ELAPOR2, ELK3, ELK4, ELMO1, ELMO3, ELOVL5, ELOVL7, ELP4, EML3, EML6, EMP1, EMP2, ENAH, ENO1, ENOX1, ENPEP, EOGT, EP400, EPAS1, EPB41L1, EPB41L5, EPHA1, EPHA2, EPHB2, EPHB4, EPHX2, EPN2, EPSTI1, ERC1, ERCC6, ERF, ERG, ERI3, ERP27, ERRFI1, ESM1, ESR1, ESRP2, ESRRA, ESRRG, ETNK2, ETS1, ETS2, ETV6, EVA1A, EVC2, EVL, EXD3, EXOC4, EXOC6B, EXPH5, EXT1, EXTL3, EZH1, FAAP20, FABP5, FAM107A, FAM107B, FAM124B, FAM131A, FAM135B, FAM162A, FAM167A, FAM174A, FAM174B, FAM180A, FAM184B, FAM20A, FAM20C, FAM219B, FAM228A, FAM3B, FANCA, FAP, FAS, FASTK, FBN1, FBP1, FBRSL1, FBXL18, FBXL4, FBXL7, FBXO17, FBXO36, FBXO38, FBXO41, FBXO44, FBXW10, FBXW10B, FCAMR, FCER1G, FCGR2A, FCHO1, FCRL1, FCRL3, FERMT3, FEZ2, FFAR2, FFAR4, FGD6, FGF1, FGF11, FGF21, FGFBP1, FGR, FHL2, FKBP2, FLI1, FMNL1, FMNL2, FNDC3B, FNTB, FOXI2, FOXJ1, FOXK1, FOXN3, FOXN4, FOXP1, FOXP2, FPR3, FRK, FRMD5, FRY, FSCN2, FUT6, FXYD1, FXYD3, FYN, FZD1, GAK, GALE, GALNS, GALNT15, GALNT18, GALP, GAMT, GAPT, GARIN5B, GAS2L1, GAS7, GATA2, GATA3, GBP4, GCNT2, GCNT3, GCNT4, GCSAML, GDF5, GEMIN5, GEMIN7, GET1, GET4, GFI1, GFOD1, GFRA2, GGA2, GIMAP6, GIMAP7, GIPC1, GJB3, GJC2, GLB1, GLI2, GLI3, GLIS1, GLRX, GMDS, GMFG, GNA12, GNA15, GNAI2, GNB1, GNG2, GNG4, GNG7, GNPDA1, GOLGA3, GOLIM4, GORASP2, GOT2, GP1BB, GPANK1, GPATCH2, GPC6, GPD1, GPHA2, GPR151, GPR156, GPR160, GPR65, GPR75, GPSM1, GPT, GPX4, GPX5, GRAMD1B, GRID1, GRK5, GRK6, GRM2, GRM3, GRM4, GRN, GSAP, GSG1L, GSTA3, GSTA4, GUCA2A, GUCY2C, GXYLT2, GZMA, H2BC12, H3C6, HAS1, HAVCR2, HBEGF, HCAR3, HCLS1, HDAC4, HDAC5, HDAC9, HDLBP, HECW2, HELZ, HELZ2, HERC2, HERC3, HEXIM1, HHAT, HIF3A, HIP1, HIPK1, HIPK2, HIVEP2, HIVEP3, HK1, HK2, HLA-DMA, HLA-DMB, HLA-DPA1, HLA-DPB1, HLA-DRA, HLA-DRB1, HLA-E, HLCS, HLF, HMCES, HMHB1, HNRNPF, HNRNPLL, HOGA1, HORMAD2, HOXA3, HOXA4, HOXA7, HOXB1, HOXC4, HOXD3, HPCAL1, HPF1, HPGDS, HPS3, HRCT1, HRH1, HS3ST3B1, HS6ST1, HSD17B13, HSD3B7, HSPB2, HSPB3, HSPB6, HSPB9, HSPBAP1, HTR3A, HTR7, HTRA3, HTT, HUNK, HVCN1, HYAL1, HYAL2, ICA1, ICAM3, ICAM5, IFFO1, IFI27, IFRD1, IFT140, IGDCC4, IGF1, IGF2BP2, IGFALS, IGFBP6, IGLL1, IGSF9B, IHO1, IKBKB, IKZF2, IL17RA, IL17REL, IL18BP, IL1B, IL1R2, IL1RN, IL22RA1, IL22RA2, IL2RA, IL36A, IL36R, IL40, INCA1, INF2, INHBA, INPP4A, INPP5D, INPP5J, INSL5, INSR, INSYN2B, INTS6, INTS7, INTU, IP6K2, IPCEF1, IQCE, IQCN, IQGAP1, IQSEC1, IRAK2, IREB2, IRF2BPL, IRF5, IRGQ, IRX6, ISYNA1, ITGA2B, ITGA4, ITGA6, ITGAM, ITGB3, ITGBL1, ITIH1, ITIH4, ITIH5, ITPR2, ITPRIPL2, IYD, JAK1, JAK3, JAML, JDP2, JUP, KANK2, KAT2B, KATNIP, KBTBD12, KCNAB2, KCNAB3, KCNC4, KCNE4, KCNIP2, KCNK12, KCNK16, KCNK17, KCNK2, KCNMA1, KCNMB2, KCNQ1, KCTD12, KCTD15, KCTD16, KCTD5, KCTD7, KDM2B, KDM4B, KHDC1, KIAA0040, KIAA0408, KIAA0513, KIAA0930, KIF13A, KIF13B, KIF1B, KIF25, KIF26A, KIF3C, KIFC3, KIRREL1, KIRREL3, KL, KLC1, KLF11, KLHL21, KLHL25, KLHL26, KLHL29, KLHL6, KMO, KMT5B, KNCN, KPNA6, KREMEN1, KRT1, KRT15, KRT16, KRT31, KRT32, KRT71, KRT80, LACTB, LAIR1, LAMA4, LAMB3, LAPTM5, LARP4B, LAT, LCK, LCP2, LDLRAD1, LDLRAD2, LDLRAD3, LEFTY2, LEPROTL1, LETM1, LGALS12, LGALS8, LGALS9, LGALS9C, LGMN, LGR4, LHFPL2, LHPP, LHX6, LIG1, LIG4, LILRA2, LIMCH1, LIMD1, LIMK2, LIMS2, LINGO3, LMCD1, LMF1, LMNA, LMNB2, LMNTD1, LMO2, LMTK1, LNPEP, LNX1, LOC728392, LOXL1, LOXL3, LOXL4, LPIN1, LPIN3, LPP, LRCH1, LRFN1, LRG1, LRGUK, LRIG1, LRP1, LRP11, LRP4, LRPAP1, LRRC24, LRRC25, LRRC27, LRRC73, LRRC8C, LRRFIP1, LRRN4, LRRN4CL, LSP1, LST1, LTBP1, LTBP4, LY6G6D, LYL1, LYPD3, LYPD6B, LYRM4, LYSET, MAB21L3, MACF1, MAD1L1, MAEA, MAFG, MAFK, MALL, MAML2, MAML3, MAMSTR, MAP1B, MAP1LC3B, MAP1LC3B2, MAP2K2, MAP3K11, MAP3K20, MAP3K5, MAP3K6, MAP3K7CL, MAP4K1, MAP4K4, MAP7, MAPK1, MAPKBP1, MATN2, MATN4, MBD3, MBP, MCC, MCEMP1, MCF2L, MCUR1, MDGA2, ME3, MED12L, MED13L, MED29, MEDAG, MEF2A, MEFV, MEGF6, MEIS2, MEOX1, MEST, METRNL, MFAP2, MFN2, MFNG, MGAT4A, MGAT4B, MGAT5, MGLL, MGRN1, MICAL1, MINDY1, MINK1, MISP, MKLN1, MLC1, MLEC, MLF2, MLLT1, MLNR, MLX, MMP11, MMP15, MMP17, MMP27, MNAT1, MNDA, MNMIP1, MOB3A, MOB3B, MON1A, MORN1, MOV10L1, MPEG1, MPIG6B, MPL, MPZL3, MRAP2, MRGPRX2, MRPL14, MRPL58, MS4A3, MS4A4A, MS4A7, MSI2, MSRA, MSRB3, MST1R, MTA1, MTA3, MTCL1, MTCL2, MTFP1, MTHFD2, MTMR11, MTMR12, MTMR7, MTSS1, MUC15, MXD3, MXRA7, MYADML2, MYCBP2, MYF5, MYF6, MYH15, MYH9, MYLK, MYO1E, MYO1F, MYO1G, MYOF, MYORG, MYT1L, NAA16, NAB2, NAT1, NAT10, NAT14, NAV1, NBEA, NCF2, NCF4, NCK2, NCKAP1L, NCKAP5, NCOA1, NCOR2, NCR2, NCS1, NDST1, NDST4, NDUFC2, NDUFS2, NEDD9, NEK6, NEURL3, NFATC1, NFIA, NFIC, NFIX, NFKBIE, NFKBIZ, NFU1, NHERF1, NHSL1, NHSL3, NIBAN1, NID2, NINJ2, NKG7, NKPD1, NLK, NLRC3, NLRP12, NLRP3, NLRP7, NME6, NME9, NMT1, NNMT, NOD2, NOLC1, NOP58, NOTCH1, NPEPPS, NPHP4, NPR3, NR1D1, NR2C2, NR2F1, NR2F2, NR2F6, NR3C1, NR4A2, NRAP, NREP, NRN1L, NRXN2, NSFL1C, NT5C3A, NT5DC1, NT5E, NTM, NTNG2, NUAK1, NUB1, NUMA1, NUMBL, NUPR1, NXF1, NXN, OASL, OAT, ODAD4, OLR1, OMA1, OPA3, OR7C1, OR7G3, OSBPL10, OSBPL5, OSM, OTX1, OVCH1, OXR1, P2RY14, PACRG, PACSIN3, PADI2, PADI3, PADI4, PAG1, PAK1, PALLD, PALMD, PAPSS1, PAQR5, PAQR6, PAQR7, PARD3, PARD3B, PARL, PARM1, PARP1, PAX1, PAX9, PBX1, PBX2, PBXIP1, PCDH7, PCDH9, PCDHGA4, PCED1B, PCSK6, PDCD1, PDCD1LG2, PDE4D, PDE6A, PDE7B, PDE8B, PDGFB, PDK2, PDLIM3, PDLIM4, PEBP4, PER2, PER3, PFDN1, PFDN2, PFN2, PFN3, PGD, PHACTR1, PHC2, PHF21A, PHF3, PHKG1, PHKG2, PHLDA3, PHLDB2, PHPT1, PHYHIP, PI3, PIEZO1, PIGR, PIK3CD, PIK3CG, PIK3R1, PIKFYVE, PIP4K2A, PITPNA, PITPNM2, PKD1, PKN1, PLA2G3, PLA2G6, PLAC8, PLAC9, PLAGL1, PLCB1, PLCB2, PLCD3, PLCD4, PLCE1, PLCH1, PLEC, PLEK, PLEKHA4, PLEKHA6, PLEKHA7, PLEKHB1, PLEKHB2, PLEKHF1, PLEKHF2, PLEKHG5, PLEKHN1, PLGRKT, PLN, PLPP3, PLSCR4, PLVAP, PLXNA2, PLXNA4, PLXNB1, PLXNB2, PLXNC1, PMEPA1, PNKD, PNOC, PNP, PNPLA1, PNPLA6, PODXL2, POLG, POLM, POMGNT1, POU2F2, POU2F3, POU6F2, PPARD, PPARGC1A, PPCDC, PPDPF, PPDPFL, PPFIA1, PPFIA3, PPFIBP2, PPP1CC, PPP1R12C, PPP1R13B, PPP1R14A, PPP1R14B, PPP1R18, PPP1R1B, PPP1R3B, PPP1R7, PPP1R9B, PPP2R1B, PPP2R3A, PPP6R1, PPT2, PRAG1, PRDM11, PRDM16, PRELP, PRG2, PRICKLE2, PRKAG2, PRKAR1B, PRKCA, PRKCB, PRKCE, PRKCZ, PRKN, PRMT2IP, PROSER2, PRPF40B, PRR5, PRR5L, PRRT3, PRRX2, PRSS8, PSMB7, PSMB8, PSMG3, PSORS1C1, PSPN, PSTPIP1, PTDSS2, PTGES, PTGFRN, PTK6, PTK7, PTMS, PTPN11, PTPN14, PTPN21, PTPN22, PTPN6, PTPN7, PTPRCAP, PTPRE, PTPRF, PTPRG, PTPRJ, PTPRN, PTPRN2, PTPRS, PTPRU, PXDN, PXN, PXYLP1, QDPR, QTGAL, RAB11FIP1, RAB11FIP4, RAB17, RAB25, RAB27A, RAB37, RAB3D, RAB6B, RAB7A, RAC1, RAD51B, RADIL, RAI1, RAP1GAP2, RAPGEF6, RARA, RARG, RASA3, RASAL2, RASAL3, RASD1, RASGEF1C, RASSF1, RASSF2, RASSF5, RAVER1, RAX, RAX2, RBFOX3, RBM19, RBM23, RBM33, RBMS1, RBMS3, RBP1, RBP7, RBPMS, RBPMS2, RDH5, RECQL5, REEP1, RERE, RETREG1, REX1BD, RFFL, RFLNA, RFTN1, RGL1, RGMA, RGMB, RGS10, RGS12, RGS14, RGS2, RGS6, RHBDF2, RHBDL2, RHOB, RHOG, RHOH, RILP, RIN2, RIN3, RNASE3, RNF166, RNF19A, RNF216, RNF217, RNF220, RNF41, RNF43, RNLS, RNPS1, ROCK2, ROR1, RPA2, RPH3AL, RPS6KA2, RPS6KA4, RPS6KB2, RPTOR, RRBP1, RRP12, RSBN1L, RTEL1, RTKN, RTN3, RTN4RL1, RTN4RL2, RTP4, RUFY3, RUNDC3B, RUNX1T1, RUNX2, RXRA, RYBP, S100A10, S100A12, S100A16, S100A2, S100A3, S100A4, S100A5, S100A7A, S100A8, S100A9, S1PR4, SACK1A, SACS, SALL4, SAMD11, SAMD14, SAMD7, SBF1, SBF2, SBNO2, SCAMP2, SCARA5, SCARF2, SCGB2B2, SCML4, SCN1B, SCN4B, SCNM1, SCNN1D, SCRT2, SCUBE1, SDC4, SDCBP2, SDE2, SDK1, SDK2, SEC14L1, SECTM1, SELENBP1, SELPLG, SEMA3B, SEMA3F, SEMA4B, SEMA5B, SEMA6B, SEPHS1, SERGEF, SERPINB1, SERPINH1, SERTAD4, SEZ6, SFRP1, SFTPA1, SGCA, SGCE, SGCG, SGK1, SGMS1, SGPL1, SH2B2, SH2D2A, SH2D3A, SH2D3C, SH2D4A, SH2D4B, SH2D7, SH3BP1, SH3BP2, SH3BP4, SH3BP5, SH3BP5L, SH3GL1, SH3GLB2, SH3PXD2B, SH3RF1, SH3RF3, SHANK1, SHANK2, SHANK3, SHD, SIAH3, SIGLEC1, SIGLEC12, SIGLEC15, SIK3, SINHCAF, SIPA1, SIRPA, SIRPB1, SIRPB2, SIX2, SIX3, SIX5, SKAP1, SKI, SLA, SLA2, SLAIN1, SLAMF1, SLAMF6, SLC10A6, SLC11A2, SLC12A7, SLC12A8, SLC14A1, SLC15A2, SLC16A4, SLC17A3, SLC1A2, SLC22A11, SLC22A3, SLC22A4, SLC22A5, SLC22A8, SLC23A1, SLC27A6, SLC29A1, SLC2A12, SLC2A5, SLC2A9, SLC35E4, SLC35F3, SLC38A10, SLC38A2, SLC39A11, SLC39A12, SLC39A2, SLC43A3, SLC44A2, SLC44A3, SLC4A4, SLC4A7, SLC51A, SLC5A10, SLC61A1, SLC67A1, SLC6A13, SLC6A17, SLC6A6, SLC7A5, SLC7A8, SLC8B1, SLC9A3, SLC9A9, SLC9D1, SLCO4A1, SLIT2, SLIT3, SLITRK6, SLMAP, SLURP1, SLX4, SMAD1, SMAD5, SMAD9, SMARCB1, SMG6, SMIM11, SMOC2, SMTNL2, SMURF1, SMYD3, SNAI2, SNED1, SNRPE, SNX10, SNX11, SNX20, SNX29, SNX33, SNX8, SOAT2, SOD3, SOFU1, SORBS1, SORBS2, SORCS2, SORL1, SOX10, SOX13, SOX6, SP140L, SPATA16, SPATA33, SPATC1, SPEM2, SPEN, SPI1, SPMAP2, SPMIP8, SPN, SPNS3, SPP1, SPRR2F, SPRTN, SPRY1, SPRY2, SPSB1, SPTAN1, SPTBN1, SQSTM1, SRGAP3, SRRT, SRSF10, SRSF4, SSBP3, SSH1, SSPN, SSTR3, SSTR5, SSU72, ST3GAL1, ST3GAL2, ST6GALNAC1, ST6GALNAC3, ST7, ST8SIA1, STAB1, STAP2, STEAP2, STK17B, STK24, STK32C, STK35, STK38L, STK40, STOX2, STYXL1, SUCLA2, SUSD2, SUSD4, SUSD6, SVIL, SVOPL, SWAP70, SYN3, SYNE1, SYNE2, SYNE3, SYNGR1, SYNPO, SYNPO2, SYNPO2L, SYT6, SYTL1, TACC2, TADA2B, TAF4, TAGLN, TAP1, TARBP1, TAS2R40, TBC1D1, TBC1D10C, TBC1D14, TBC1D16, TBC1D20, TBC1D2B, TBCD, TBR1, TBX1, TBX3, TBX5, TCERG1L, TCP11, TEAD3, TEDC1, TEKTL1, TEN1, TENM2, TESC, TESK2, TFAP2C, TFDP1, TFR2, TG, TGFB1I1, TGFB3, TGFBI, TGFBR1, TGFBR2, TGFBR3, TGM5, THADA, THBS1, THBS2, THEM4, THOC6, TIMP2, TIPE2, TK2, TKT, TLCD3A, TLE5, TLN2, TMA16, TMC6, TMC8, TMCO5A, TMEFF2, TMEM102, TMEM108, TMEM116, TMEM119, TMEM120A, TMEM121B, TMEM140, TMEM144, TMEM150B, TMEM160, TMEM169, TMEM171, TMEM212, TMEM213, TMEM237, TMEM250, TMEM41A, TMEM45A, TMEM63A, TMEM9, TMEM91, TMEM92, TMOD2, TMPRSS13, TMTC1, TNFAIP2, TNFRSF19, TNFSF12, TNFSF13, TNFSF14, TNFSF8, TNIK, TNIP3, TNR, TNRC6B, TNRC6C, TNS2, TNS3, TNXB, TOB1, TOM1L2, TOP6BL, TP53AIP1, TP73, TPM1, TPPP3, TPST1, TPST2, TRABD, TRAF1, TRAF3IP3, TRAF5, TRAK1, TRAM2, TRANK1, TRAPPC9, TREM1, TREML1, TREML2, TRERF1, TRIL, TRIM10, TRIM11, TRIM14, TRIM15, TRIM16, TRIM2, TRIM26, TRIM27, TRIM35, TRIM40, TRIM71, TRIO, TRIP10, TRMT9B, TRPC1, TRPV3, TRPV6, TSBP1, TSC22D1, TSKU, TSPAN14, TSPAN18, TSPAN4, TSPAN9, TSPO2, TSPOAP1, TSSK1B, TTC22, TTC3, TTC7B, TTLL4, TTLL5, TTLL8, TTYH3, TUBGCP3, TULP4, TXNDC11, TXNRD2, UBASH3B, UBE2O, UBE4B, UBR4, UBR5, UBXN11, UBXN6, UCN, UHRF1, ULK2, UNC5B, UPF1, UQCRC1, USP21, USP42, USP43, UTRN, UTS2B, UTS2R, UXS1, VAC14, VARS2, VASH2, VASN, VCL, VENTX, VGLL4, VNN1, VNN2, VPS13D, VPS53, VSIR, VSTM5, VTI1A, VTI1B, VWA5B2, WDFY2, WDFY4, WDR26, WDR64, WIPF1, WNT10A, WNT10B, WNT4, WNT5A, WNT5B, WT1, WWP2, WWTR1, XAF1, XDH, XIRP1, XKR6, XPO6, XPR1, XRCC3, XYLT2, YARS2, YPEL3, ZBP1, ZBTB12, ZBTB16, ZBTB2, ZBTB20, ZBTB22, ZBTB38, ZBTB47, ZC3H3, ZCCHC14, ZCCHC3, ZDHHC1, ZDHHC14, ZFAT, ZFHX3, ZFP36, ZFP36L1, ZFPM1, ZFTA, ZFTRAF1, ZG16, ZMAT4, ZMIZ1, ZNF124, ZNF219, ZNF239, ZNF250, ZNF274, ZNF366, ZNF423, ZNF438, ZNF483, ZNF516, ZNF563, ZNF577, ZNF605, ZNF608, ZNF609, ZNF662, ZNF668, ZNF689, ZNF704, ZNF710, ZNF777, ZNF831, ZNF841, ZNFX1, ZSCAN25, ZSWIM1
Column: 13148_2018_541_MOESM9_ESM.xlsx-Hypogranulosis_Unique-gene

Genes (458): ABCA8, ABCC3, ABR, ACACA, ACOT11, ACOX2, ADA2, ADD3, ADGRV1, ADORA2A, AHDC1, AIM2, AKAP13, ALDH3B1, ALPK2, ALPL, AMOTL2, AMPD3, ANKRD33B, ANKS1A, ANXA13, AP3S2, APOL3, APPL2, ARHGAP25, ARHGAP9, ARHGEF25, ASB2, ATG7, ATP2B2, ATPAF2, ATXN1, AXIN2, B3GNT7, B4GALNT3, BABAM2, BAHCC1, BAIAP2, BCAR1, BHLHE41, BICRAL, BIK, BRD3, CACNA2D3, CALML4, CAMP, CAPZB, CASP10, CASZ1, CAV3, CCDC57, CCDC88B, CCDC88C, CCL27, CCM2, CCN4, CCND1, CCNJL, CD37, CD48, CD82, CDC14A, CDC42BPB, CDH13, CDH22, CDK6, CDKN1A, CEP85, CHST11, CIITA, CIT, CITED4, CKB, CLCN7, CLDN4, CLMN, CMIP, CMKLR1, CNN3, COBL, COG7, COL13A1, COL18A1, CORO2B, CPEB2, CPNE1, CPVL, CSF3, CUEDC1, CUX1, CX3CL1, CYFIP2, CYP2S1, CYP3A4, CYTH1, DAAM1, DAB2IP, DAPK2, DDAH2, DEDD2, DGKD, DHRS3, DIP2B, DLGAP4, DNAAF5, DPEP2, DPF3, DRGX, DUSP1, DUSP29, EAF1, ECE1, EDC3, EEIG1, EFHD2, EFS, EHD4, EHMT2, ELK3, ELL, ELN, EMX1, ENTPD6, EPHA2, EPSTI1, ERC1, ESYT2, FAM117A, FAM131A, FAM178B, FAM219A, FBXL18, FCGRT, FFAR2, FHAD1, FHL2, FLACC1, FLNB, FMNL1, FMNL2, FOLR1, FOXP1, FSTL4, FTO, FURIN, GAB1, GARNL3, GAS2L2, GATA3, GATAD2B, GBP4, GFOD1, GJB2, GJB6, GJC2, GLI2, GLI3, GNG7, GNRH2, GREB1, GRIK4, GRK5, GSN, GSR, HABP4, HDLBP, HECW1, HIF1A, HLA-DMA, HNRNPF, HOXC4, HSD17B2, HSPA12A, HSPB2, HTRA1, IFFO1, IFFO2, IFT140, IFT38, IGF2R, IGFBP4, IL11RA, IL12RB1, IL17RE, IL1A, IMPDH1, INAVA, INPP5K, IQSEC1, IRF1, ITGA2B, ITGA5, ITGA6, ITGAL, JARID2, KCNB1, KCNN3, KDM2B, KEL, KIAA0513, KIAA1549, KLK11, KRT32, KRT75, KSR1, LAIR1, LAMA3, LAMA4, LAMP3, LAPTM5, LASP1, LCP2, LDB3, LDLRAD3, LDLRAP1, LGALS3, LIMK1, LIPN, LMNB2, LMO4, LNX1, LOC728392, LRG1, LRIG1, LRP5, LRP8, LRRC32, LRRN4CL, LTBP2, LTBP3, LZTS2, MAD1L1, MAEA, MAFF, MAGI3, MAN1C1, MAP1LC3B2, MAP3K20, MAP3K5, MAPK7, MAPRE3, MAST3, MATN4, MBNL2, MBOAT1, MBP, MCF2L, MED1, MED13L, MED24, MFAP2, MGAT1, MGAT5B, MICAL2, MIGA1, MLLT1, MPP4, MSI2, MTCL2, MTHFD1L, MXRA7, MYO10, MYO1G, NAGK, NCKAP5, NCOR2, NDRG1, NIN, NOCT, NOTCH1, NR4A3, NRG2, NRP2, NSL1, NSMCE1, NT5DC2, NTRK1, NUMA1, NXN, ODAD4, ORMDL3, P2RY6, PAOX, PAQR6, PCGF2, PDK2, PDLIM2, PDZD2, PFKFB4, PGLYRP4, PHAF1, PHYHD1, PIEZO1, PISD, PKNOX2, PLCB3, PLEC, PLEKHA6, PLEKHG1, PLXNA1, PLXNA2, PLXNB2, PNPLA1, PPFIBP2, PPIL1, PPM1H, PPP1R14A, PPP1R1B, PRKAR1B, PRKCA, PRKCZ, PRKN, PSMB8, PSORS1C1, PSTPIP1, PTMS, PTP4A3, PTPN22, PTPN23, PTPRE, PXN, QSOX2, QTGAL, R3HDM4, RAB11FIP3, RAB19, RAB22A, RAB27A, RAB30, RAD51B, RALGDS, RARA, RASGRF1, RAVER1, RBP7, RCCD1, RDH5, RERE, RFFL, RFX1, RGS14, RIN3, ROPN1L, RPTOR, RUSC1, RYK, S100A7A, S100A9, SAP30BP, SBNO2, SCARF2, SCOC, SDK2, SERINC5, SERPINB1, SERPINB7, SH3PXD2A, SH3RF1, SHFL, SIK3, SINHCAF, SIPA1L1, SKI, SLC12A7, SLC16A5, SLC22A1, SLC25A20, SLC39A14, SLC41A1, SLC44A2, SLC9A1, SLC9A9, SLX4, SLX9, SMAD6, SMARCB1, SMCO4, SNED1, SNX29, SNX32, SNX8, SORBS2, SORCS2, SPATA31G1, SPI1, SPMAP2, SPRED2, SPTBN1, SPTBN2, SSH1, STK40, SYN2, SYNJ2, SYT12, SYTL3, SZRD1, TACC2, TBX5, TG, TGFBI, TGM6, THRA, TJAP1, TLE3, TLK1, TMC1, TMEM245, TMEM79, TMEM8B, TNFRSF8, TNS2, TNS3, TOGARAM2, TOM1L2, TOP1MT, TP73, TPD52L2, TPST2, TRAF3IP2, TRAF3IP3, TRAM2, TREM2, TRIB1, TRIM15, TRIM65, TROAP, TRPC4AP, TSPAN2, TSPAN9, TSSK1B, TTC7A, TTYH3, TUBGCP2, TUFT1, UROC1, VAMP8, VGLL4, VOPP1, VPS13D, VRK2, VSNL1, WARS1, WIPF1, WNT5A, XRN1, YEATS2, YPEL2, ZBP1, ZBTB17, ZC3H12A, ZEB2, ZFHX3, ZFYVE21, ZNF106, ZNF385A, ZNF487, ZNFX1, ZNRF1
Column: 13148_2018_541_MOESM9_ESM.xlsx-Common-gene

Paper: PMC6085681 (part 3 of 3)
